Source: Rummagene, which extracts columns of genes from supplementary tables. Genes are given as human symbols even where the study used another organism, and not in the table's order.

Genes (14): KLF12 KLF6 KLF4 KLF10 KLF1 KLF8 KLF13 KLF7 KLF9 KLF11 KLF3 KLF2 KLF5 KLF15
Column: animals-15-02930.nxml-Table_1-Gene_Name

Paper: PMC12524274
